Gene lists read by software from the paper's tables and supplementary files (Rummagene). Names were converted to human gene symbols, whatever the organism studied; row order is not kept.

Genes (17): IL6 BDNF IL10 CRP VIP GHRH CRH AVP NPY EPO IL2 IL1B KITLG CCL5 BRD2 SLC25A5 PRL
Column: ECAM2018-9260630.nxml--Molecular_sorting; ECAM2018-9260630.nxml--Molecular_sorting_1; ECAM2018-9260630.nxml--Molecular_sorting_2
Caption: mentioned above were considered as the key signaling molecules in the NEI network (see **Table 8**)  Key common signaling moleculars in different samples based on complex network analysisCFAIL-6IL-1αCFA + MAIL-13VEGF

Genes (5): VEGFA TBCA IL6 IL1B IL13
Column: ECAM2018-9260630.nxml--Unnamed_0

Paper: PMC5896411
